Paper: PMC10920998
Gene lists read by software from the paper's tables and supplementary files (Rummagene). Names were converted to human gene symbols, whatever the organism studied; row order is not kept.

Column: CAS-115-883-s001.docx-4-Supplementary_table_5_Expression_of_the_predicted_Target_genes_for_miR-449a_miR-449b_and_miR-199a_in_the_TGCA_EC_cohort
Genes (84): SLC7A2, RFFL, TAF5, PKP4, STRADB, ACVR2A, GPR158, STRN, ZNF528, ABTB2, MGAT4A, TERF2, ARHGAP29, NFYA, MCFD2, E2F3, PGM1, ARHGAP19, RFX3, RUBCN, PCYOX1, SLC12A2, EXOC8, CTNNA2, KPNA4, UNG, NAA40, FBXO9, HSPA4, CEP72, HECW2, AAGAB, RRP15, POGK, AKAP1, ADIPOR2, SRL, WBP11, CHN2, FPGS, CLTC, NCKAP1, DLC1, IQGAP3, COL12A1, SLC8A1, APPBP2, GIT1, FIGN, LAMC1, RBM24, LRP4, ZNF516, SLC24A2, EML5, SDK2, SLC36A4, LASP1, MAP2, USP37, TRAFD1, PRPF40A, SAT1, CCDC43, VPS26A, MUC21, GPHRA, SACS, ADCY5, RAB11FIP4, FLRT3, DNAJB1, PREPL, MBD6, KLHL6, CBX5, ADAMTSL3, CDKN2AIP, NUFIP2, GRM7, SAR1A, PPP3R1, ASRGL1, MLLT3
